Gene lists read by software from the paper's tables and supplementary files (Rummagene). Names were converted to human gene symbols, whatever the organism studied; row order is not kept.

Genes (36): CD247, CD3E, CD40LG, CD44, CD70, CREB1, EZR, FCER1G, GAPDH, GATA3, HDAC1, ICAM1, IL10, IL2, IL21, IL23A, ITGAM, LY9, NFATC2, NOTCH1, OAS2, PDCD1, PPP2CA, PPP2CB, PRKAR1B, PRKAR2B, PRKCD, PRKCQ, PTGS2, RELA, ROCK1, SRSF1, SYK, TNFSF13B, TNFSF4, TXNIP
Column: pone.0074550.s001.docx-0-Symbol
Caption: (Roche, Indianapolis, IN). Detailed information on the primers and probes used is given in **Table S1**  Assay characteristics of real-time PCR gene targets. (DOCX)  Click here for additional data file

Paper: PMC3754955
